Source: Rummagene, which extracts columns of genes from supplementary tables. Genes are given as human symbols even where the study used another organism, and not in the table's order.

Genes (7): POU6F2 TAAR8 REST TAAR6 TAAR9 WT1 TAAR1
Column: 41586_2025_8687_MOESM4_ESM.xlsx-Extended_Data_Fig_3-Mouse_ID

Paper: PMC12058519
